Paper: PMC10893897
Source: Rummagene, which extracts columns of genes from supplementary tables. Genes are given as human symbols even where the study used another organism, and not in the table's order.

Column: iovs-65-2-29_s001.xlsx-Sheet1-Gene
Genes (114): GLS2, SLC2A1, SOCS1, VDAC2, FTL, STEAP3, SLC40A1, ALOX15, MAP1LC3A, ALOX12, NRAS, ACO1, NQO1, CHAC1, GPX2, SLC2A14, FDFT1, KEAP1, DPP4, PTGS2, NFS1, TF, ALOX5, GPX4, SLC1A5, COQ2, IDH1, ACSL6, VEGFA, MAP1LC3C, NFE2L2, CS, PGD, GOT1, ABCC1, GSS, SAT1, CTH, GCH1, SLC3A2, ATP5MC3, SAT2, TNFAIP3, CD44, CP, ACSL1, HMGCR, GCLC, SLC7A11, GCLM, PCBP2, ATG7, PRNP, FADS2, G6PD, SLC38A1, IREB2, AKR1C3, EMC2, TFRC, SLC11A2, ZEB1, ATG5, SLC2A3, SRC, LOXL2, MT1G, MAP1LC3B, NOX4, SRXN1, CISD1, LOXL4, FTMT, EGFR, MAP3K5, SLC39A8, ANGPTL7, HSPB1, NNMT, NOX1, POR, CBS, CHMP6, ACSF2, CYBB, BACH1, NCOA4, AKR1C1, FANCD2, HSD17B11, SCD, RPL8, VDAC3, TXNRD1, PCBP1, TP53, CHMP5, LPCAT3, SLC39A14, FTH1, PSAT1, ACSL5, PHKG2, CRYAB, MT3, NCF2, HRAS, ACSL3, MTF1, ACSL4, HMOX1, AKR1C2, SQLE, AIFM2
